Paper: PMC11792255
Gene lists read by software from the paper's tables and supplementary files (Rummagene). Names were converted to human gene symbols, whatever the organism studied; row order is not kept.

Column: table_s1_ddae176.xlsx-supp_table-mRNA
Genes (1077): AADAT AAMP ABCC5 ABCG4 ABHD10 ABHD13 ABI2 ABL1 ABLIM3 ABTB1 ACAD8 ACADSB ACBD6 ACSL3 ACTL6A ACTR3B ACVR2A ADAM15 ADCK5 ADPRH ADRB2 AFF4 AGAP3 AGK AGPAT4 AGRN AHCYL2 AHI1 AIF1L AKAP12 AKR7A2 AKT3 ALCAM ALDH1A3 ALKBH2 ALPK1 ALPL AMMECR1L AMPD2 ANAPC13 ANAPC7 ANGEL2 ANKRD10 ANKRD46 AOX1 AP1AR APC APH1A ARCN1 ARHGAP10 ARHGAP26 ARHGAP42 ARHGEF12 ARHGEF2 ARHGEF26 ARHGEF4 ARID1B ARID4B ARL1 ARL10 ARL3 ARL4C ARL6IP4 ARL6IP6 ARL8A ARMC10 ARMC2 ARMC8 ARPC5 ARPC5L ARRDC1 ARSJ ARV1 AS3MT ASB1 ASB6 ASNSD1 ATAD2B ATF6 ATIC ATM ATP11A ATP11B ATP2A2 ATP2C1 ATP6V0A2 ATP6V0E2 ATP6V1A ATP6V1C1 ATP8B2 ATRNL1 ATXN7L1 B3GNT5 BASP1 BBX BCL7A BCL9 BIRC2 BIVM BLOC1S2 BLTP1 BLZF1 BMPR2 BOC BOLA1 BRAP BRD3 BRD8 BRF1 BTG2 BTRC BUB3 BUD13 C10orf95 C1orf115 C1orf159 C1orf21 C1orf35 C1orf56 C2orf69 C5orf24 C6orf120 C8orf33 CAB39 CACYBP CALU CAMK1D CAMK2N1 CAMLG CAMSAP2 CAPN2 CAPN7 CAPZA2 CARS2 CASP2 CASP8 CASP9 CAV1 CBLL1 CCDC15 CCDC150 CCDC50 CCDC74A CCDC93 CCNG1 CCNI2 CCNT2 CD200 CD46 CD47 CD58 CD74 CDC123 CDC16 CDC25C CDC40 CDCA7 CDK18 CDK5 CDKN2AIP CELSR2 CENPW CEP164 CEP43 CEP63 CFAP68 CFLAR CGN CHL1 CHPT1 CHRAC1 CHST11 CHSY1 CHSY3 CHTOP CHUK CLASP1 CLCN3 CLDN11 CLK2 CLPTM1L CNNM2 CNOT4 CNOT6 CNOT8 CNPPD1 CNST CNTNAP2 COG5 COL4A2 COL4A3 COL5A1 COMMD5 COPS7B CPA4 CPEB4 CR1L CR2 CREB1 CREB3L4 CREBRF CRIP2 CSNK1G3 CSRNP3 CTTNBP2NL CUL5 CXCL14 CXCR4 CYB561D1 CYBRD1 CYP2U1 DAP3 DARS2 DCAF13 DCAF17 DCAF6 DCAF8 DCLK2 DCLRE1B DCTD DCUN1D2 DDIT4L DDOST DDX10 DDX18 DDX20 DDX46 DDX51 DDX54 DEDD DENND2D DENND4B DENR DGKD DHX9 DIABLO DIS3L2 DKK3 DLAT DNAJB11 DNAJB9 DNAJC10 DNAJC13 DNAJC16 DNAJC18 DNAJC19 DNM1 DNM3 DPAGT1 DPCD DRAM1 DSCC1 DTL DTYMK DUS4L DUSP1 DUSP19 DUSP28 DVL3 DYNC2H1 DYNC2I1 E2F6 EBAG9 ECHS1 ECT2 EDNRA EEF1B2 EEIG2 EFNA1 EFNA3 EFNA4 EHMT1 EIF2A EIF2B1 EIF4A2 EIF4G3 ELAPOR1 ELF3 ELK4 ELMOD2 EMX2 ENAH ENTREP3 EP400 EPB41L4B EPC2 EPHA2 ETV3 EXO1 EXOSC2 EYA4 EZH2 FAIM FAM117B FAM131A FAM168B FAM171B FAM193B FAM53C FAM78A FAM91A1 FASTK FAT4 FBRSL1 FBXO21 FBXO28 FBXO45 FCHSD1 FCRLA FER FGF18 FGF2 FGFR2 FHIP2A FLAD1 FLVCR1 FNBP1 FNDC3B FOXC1 FOXO3 FOXP2 FOXRED1 FSD1L FUBP3 FYRD1 FYTTD1 FZD6 FZD7 G3BP1 GAB1 GABARAPL1 GABPB2 GALNT5 GALNT7 GAS2L3 GATAD2B GBF1 GCC2 GCNT2 GCSAM GIGYF2 GIT2 GJA1 GK5 GLI2 GLI4 GLRB GLS GM2A GNPAT GOLGB1 GON4L GORAB GORASP2 GPR137B GPR146 GRK5 GRTP1 GTF2H3 GTF3C4 GTF3C5 GTPBP8 GULP1 H2AX HAT1 HBP1 HCFC2 HCN3 HDDC2 HECA HES1 HEY2 HHIP HIF1AN HIGD2A HINT3 HIPK1 HMGB2 HNMT HNRNPU HOXD1 HOXD10 HOXD3 HOXD8 HP1BP3 HSD17B4 HSDL2 HSF2 HSPA12A HSPB2 HSPBAP1 HSPE1 HSPG2 IARS2 IFRD1 IFT46 IFT81 IGIP IKBKE IL10 IL1RAP ILKAP INA INF2 ING3 ING5 INPP5E INPP5F INTS3 INTU IRF2BP2 IRF5 ITGA4 ITGAV ITGBL1 ITPRIP JAM3 JARID2 JMJD4 KCNA3 KCNC4 KCNIP2 KCNK1 KCNK2 KCNN2 KCTD3 KDM1A KHDRBS3 KIAA1191 KIAA1549 KIF5C KIFC2 KLC1 KLF10 KLF11 KLF7 KLHDC10 KLHL2 KLHL20 KLHL24 KLHL30 LAMC1 LARP1B LARP7 LCN12 LDB1 LGALS8 LMLN LMNB1 LNP1 LPP LRBA LRCH3 LRIG2 LRP2BP LRRC14 LRRC61 LRRK1 LSG1 LSM11 LTAP1 LTV1 LUC7L2 LY9 LYPD6 LYPLAL1 LYRM7 LZTS2 MACIR MAD2L1 MAEA MAF1 MAGEF1 MAGI3 MAN1A2 MAN2A1 MAP2 MAP3K13 MAP3K4 MAP4K4 MAP6D1 MAPKAPK5 MARCKS MARK1 MARS2 MBD4 MBD5 MCF2L MCM10 MCM2 MDFIC MDM4 MECOM MED12L MED22 MED30 MEF2D MEPCE MEST MET METTL8 MFF MFN1 MGST2 MGST3 MIA3 MICALL2 MISO1 MKLN1 MLEC MLF1 MLXIP MMAB MOSPD3 MPDZ MR1 MRPL24 MRPL43 MRPS2 MRPS25 MRRF MSI1 MTA1 MTBP MTG1 MTHFD1L MTRFR MVK MXD3 MXI1 MYB MYC MYLIP MYNN MYO1B NAB1 NABP1 NBEAL1 NCAM1 NCAPD3 NCBP2 NCEH1 NCK1 NCK2 NCS1 NDST3 NDUFA2 NDUFA5 NDUFB5 NDUFB8 NDUFC1 NDUFS1 NEIL3 NENF NEURL1B NFKB1 NFRKB NHLRC2 NIF3L1 NIPAL4 NIPSNAP3A NIPSNAP3B NIT1 NIT2 NLGN1 NMD3 NOLC1 NOM1 NPAS2 NPHP3 NPM1 NPNT NR2C2 NR3C2 NR5A2 NRBP2 NRF1 NRP2 NSD1 NTAQ1 NTNG1 NUAK1 NUB1 NUDCD2 NUDT16 NUDT5 NUP205 OAT ODF2 OLFM1 OPA1 ORAI2 OSR1 OTUD7B P2RX4 P2RY1 PACS2 PAM PAPPA PARD3B PARL PARP12 PARP14 PASK PBX3 PBXIP1 PCCA PCDH10 PCDHA10 PCDHA3 PCDHA4 PCDHA6 PCDHAC1 PCDHAC2 PCDHB10 PCDHB12 PCDHGA9 PCDHGC4 PCDHGC5 PCID2 PCNP PDCD4 PDE4DIP PDE7B PDGFRB PDIA5 PDLIM7 PEAR1 PEBP1 PERP PEX19 PEX7 PFDN1 PFDN2 PFN2 PGBD2 PHF10 PHF20L1 PHGDH PHLDB1 PHLDB2 PHPT1 PI4KB PIGZ PIK3CA PIP5K1A PKHD1L1 PKN3 PKP4 PLCL1 PLCL2 PLEKHA1 PLOD3 PLS1 PMPCA POGK POGLUT1 POGZ POLE POLL POLR1B POLR2K POMT1 POP5 POP7 POT1 POU2F1 PPIG PPM1L PPP1CC PPP1R13B PPP1R7 PPP2R3A PPP2R5A PPP3CA PRDM1 PRDM4 PRDM6 PRDX6 PRELID1 PRKAB1 PRKAR2B PRKCI PRKCZ PRMT6 PROX1 PRPF3 PRPF38B PRPF4 PRR16 PRR7 PRRX1 PSMB4 PSMD14 PSRC1 PSTK PTGFRN PTMA PTPN11 PTPN18 PTPRC PTPRE PTS PTTG1 PTX3 PUM2 PURA PUS1 PXDN PYCR2 PYGO2 QKI QRSL1 RAB24 RAB32 RAB33B RAB4A RABEPK RAD50 RAD9B RALGPS1 RALGPS2 RAN RANBP17 RANBP9 RAPGEF2 RAPGEF4 RASA2 RASAL2 RASSF5 RBM20 RBM27 RBM33 RBM34 RBM8A RCC2 RCOR1 RCOR3 RCSD1 RECQL4 REEP2 REPIN1 REXO4 RFC4 RGL1 RGS1 RGS2 RHBDD1 RHOC RHOU RIC8B RIF1 RINT1 RNASEL RNF13 RNF146 RNF187 RNF19A RNF208 RNF214 RNF217 RNF26 RNF7 RNFT2 RNPC3 RORC RPL12 RPL32 RPL34 RPL37A RPL8 RPLP0 RPRD2 RPRM RPS6KC1 RSBN1 RSRC2 S1PR1 SACK1H SAP30L SART3 SATB1 SBNO1 SCAMP3 SCCPDH SCD SCHIP1 SCRIB SCYL2 SDC1 SDHC SDHD SEC23IP SEC24A SEC62 SEC63 SELE SEMA4G SEMA6A SENP5 SEPHS1 SERINC1 SERPINE1 SERPINI1 SERTAD4 SESN1 SET SETD1B SETDB1 SFT2D2 SGK1 SGMS2 SH2B3 SH3BP4 SH3BP5L SH3RF3 SH3YL1 SHARPIN SHOC2 SIAH2 SIK2 SIVA1 SKI SKIL SLA SLC12A2 SLC16A14 SLC22A15 SLC22A3 SLC22A5 SLC25A29 SLC25A36 SLC25A4 SLC25A46 SLC26A2 SLC2A8 SLC30A7 SLC35B4 SLC39A1 SLC41A3 SLC45A4 SLC50A1 SMAD1 SMARCA5 SMARCD3 SMC3 SMC4 SMC6 SMG7 SMO SNAP47 SNAPIN SNRPA1 SNRPE SNX25 SNX27 SNX30 SOBP SORL1 SOWAHA SOWAHC SOX13 SOX2 SP100 SP140L SPAG1 SPAG16 SPATS2L SPCS3 SPEG SPRING1 SPRN SPRY1 SPSB4 SQLE SRFBP1 SRP9 SRRT SSNA1 SSR2 ST6GAL1 ST7 ST7L STC2 STK16 STK36 STOX2 STXBP5 SUDS3 TACC3 TAF5 TAF5L TAF6 TAGAP TANC1 TANK TATDN3 TBC1D13 TBC1D23 TBC1D8 TBCCD1 TBCEL TBP TCF7 TCF7L2 TCP11L2 TCTN1 TEAD1 TECPR2 TET2 TFB1M TFDP1 TGFB2 TGFBI THBS3 THSD7B TICAM2 TIFA TIGD1 TIMM17A TIMM8B TIPARP TLL1 TLR2 TMCO6 TMEM120B TMEM140 TMEM141 TMEM167B TMEM177 TMEM181 TMEM182 TMEM184C TMEM185B TMEM203 TMEM25 TMEM79 TMEM87B TMEM9 TMUB1 TNFAIP2 TNFAIP6 TNPO3 TOMM20 TOR2A TOR3A TP53BP2 TPP2 TRAF1 TRAF2 TRAF5 TRAM1L1 TRAPPC4 TRIM11 TRIM2 TRIM29 TRIM45 TRIM8 TRIO TRIP6 TRMT11 TRMT61A TRPC1 TRUB1 TSEN15 TSNAX TSPYL4 TTC14 TTF2 TTLL4 TUBGCP3 TUFT1 TULP4 TXNIP TYW2 U2SURP UBA5 UBAC1 UBAP2L UBE2H UBE2Q1 UBE3C UBE4B UBN2 UBR3 UBXN4 UCK1 UCK2 UGGT1 UHMK1 UMPS UNC119B UNG UPF3A USF1 USP13 USP20 USP21 USP28 USP30 USP37 USP38 USP6NL UST UTP23 UTRN VANGL1 VANGL2 VASH2 VAV3 VPS11 VPS28 VSIG10 WDR17 WDR33 WDR35 WDR36 WDR5 WSB2 WWC2 XPNPEP1 XPR1 YAP1 ZBTB18 ZBTB26 ZBTB34 ZBTB38 ZBTB42 ZC3H11A ZC3H12C ZC3H6 ZC3HAV1 ZC3HAV1L ZC3HC1 ZDBF2 ZDHHC14 ZDHHC23 ZFAT ZFP41 ZFPM2 ZFYVE21 ZHX1 ZHX2 ZKSCAN1 ZMYND11 ZNF10 ZNF124 ZNF140 ZNF202 ZNF212 ZNF26 ZNF268 ZNF3 ZNF354B ZNF462 ZNF483 ZNF511 ZNF517 ZNF572 ZNF608 ZNF623 ZNF664 ZNF678 ZNF687 ZNF696 ZNF707 ZNF746 ZNF783 ZNF786 ZNF804A ZNF84 ZNF862 ZNF879 ZNG1B ZNHIT1 ZSCAN21 ZYX
